Paper: PMC10869705
Gene lists read by software from the paper's tables and supplementary files (Rummagene). Names were converted to human gene symbols, whatever the organism studied; row order is not kept.

Column: 41598_2024_Article_54413.nxml-Table_1-Gene
Genes (30): MYO18B POMGNT1 ADSS1 SACS DOK7 CAPN3 CHRNG ATM DYSF LAMA2 AP5Z1 COQ8A VWA3B PNKP GLE1 GAA PYGM HEXB RAPSN FKRP ACADVL AGL SPG11 GMPPB GBE1 GNE SLC22A5 NEB UBA5 ANO5

Column: 41598_2024_Article_54413.nxml-Table_2-Genes
Genes (27): GMPPB ANO10 SORD FKRP GNE GLE1 GAA VWA1 MYO9A TPP1 SLC22A5 DOK7 POMGNT1 ADSS1 CYP7B1 SGCA PGAM2 RAPSN EXOSC3 ALS2 UBA5 HEXB CLTCL1 GBE1 ANO5 PYGM ACADVL

Column: 41598_2024_54413_MOESM1_ESM.xlsx-Table_S1-Supplementary_Table_1_List_of_autosomal_recessive_neuromuscular_disease_genes
Genes (268): SLC25A1 SIGMAR1 LRP4 AMPD2 AP4B1 SPTBN4 SNX14 AGL ASCC1 ENO3 SLC22A5 ATP2A1 ZBTB42 GYG1 VWA1 CCT5 GDAP2 CTDP1 CAPN1 ADCY6 GLE1 KLC2 VPS37A MTRFR ALDH3A2 PSAT1 TOR1AIP1 MPDU1 CAPN3 ALG2 COA7 CHAT ATM PLEKHG5 ASAH1 ALPK3 JAG2 TRDN PGM1 SYT14 PNPLA8 TRAPPC11 ENTPD1 ANO5 MYO9A SPEG SGCA SACS NT5C2 TRIM2 ADGRG6 TECPR2 MAP3K20 DST PNPLA6 PYROXD1 TTPA STAC3 RETREG1 CNTN1 B3GALNT2 MARS2 ADPRS AARS2 TRIM54 TDP1 CWF19L1 COQ8A RFC1 ISCU RNF216 B4GALNT1 FKRP MYL1 HACD1 VRK1 SGCG PREPL TDP2 MTPAP MRE11 MRPL3 RAPSN MRPL44 MYO18B SVIL SMN1 APTX TOMM70 SLC52A2 LDHA AHNAK2 NUP155 ETFDH SORD DPAGT1 GFPT1 SPG11 TRIP4 GBE1 PNKP GJC2 NDUFAF1 NEB MSTN POMT1 PHYH TSFM COX15 MPV17 WDR73 SPART SURF1 PYGM NGF ANO10 ERLIN2 SBF2 BIN1 NKX6-2 DPM1 TRIM32 MUSK CYP7B1 RNF220 GBA2 FXN DYSF GOSR2 KARS1 AP4M1 CLTCL1 GOLGA2 DDHD1 PIGK COX20 RPH3A GYS1 MTMR2 ALS2 NEK9 LRIF1 DNAJB2 COX6A1 SBF1 ARL6IP1 PGAM2 ACADVL SLC18A3 ATG7 SLC52A3 DPM3 PCNA ERLIN1 IBA57 CNTNAP1 DPM2 GLDN EXOSC3 PAX7 GNE PIP5K1C PFKM FKTN FXR1 KLHL41 COL13A1 TPP1 ACAD9 HINT1 POMGNT2 FLAD1 NTRK1 POPDC3 NDRG1 ATG5 HACE1 MEGF10 ALG14 PRDM12 DOK7 SIL1 CYP2U1 FARS2 MTO1 CFL2 SGCD FLVCR1 ITGA7 LIMS2 AP4S1 DDHD2 HEXB MAG SLC9A1 HSPG2 KLHL40 XRCC1 TNNT1 COLQ NMNAT2 LPIN1 MYMK RBM7 TK2 CHRNG PRUNE1 CHKB GMPPB PEX7 SGPL1 POPDC1 POMT2 DOLK LARGE1 PNPLA2 ABHD5 ETFA POMK MCM3AP CHP1 LAMA2 SCYL1 VPS13D UBA5 GRID2 CASQ2 RXYLT1 SGCB RBCK1 UNC13A TRIM63 COQ5 LMOD3 WWOX RYR3 SLC25A20 SLC25A46 MICU1 EXOSC8 SPG21 DAG1 ZFYVE26 KIF1C FA2H B4GAT1 GAN GAA RUBCN AGRN KY VPS41 THG1L MCOLN1 CLN3 ADSS1 CRPPA GGPS1 VWA3B INPP5K FGD4 POMGNT1 AP5Z1 CAVIN1 ATP13A2 ETFB TECRL GATAD1

Column: 41598_2024_54413_MOESM1_ESM.xlsx-Table_S2-Supplementary_Table_2_Classification_of_326_628_variants_of_268_autosomal_recessive_neuromusular_diseases_in_the_Gnomad_database
Genes (267): AP4B1 POPDC1 ETFA HACE1 PNPLA8 SLC18A3 HINT1 UBA5 CYP2U1 ETFDH IBA57 PYGM GBE1 TPP1 ALG2 ASAH1 ANO5 FARS2 AP4M1 PAX7 ITGA7 GAN CLTCL1 GDAP2 UNC13A PFKM MCOLN1 RFC1 RPH3A FXN DNAJB2 LMOD3 KY CASQ2 TRIM2 VWA3B SACS EXOSC3 LPIN1 AARS2 VPS13D ACADVL ERLIN2 ATG5 KLHL41 VRK1 COL13A1 PLEKHG5 ERLIN1 MRPL3 CLN3 FKTN GOLGA2 TRDN TOR1AIP1 MTMR2 TECRL ANO10 SIL1 MICU1 WWOX JAG2 PGAM2 ATP2A1 COA7 SGCA ZFYVE26 MPV17 GATAD1 RBCK1 COLQ GYG1 COX20 GLE1 FGD4 PIGK TRIM54 NUP155 SPEG NEK9 CHRNG NDRG1 AP5Z1 ISCU CCT5 ATG7 ATM ALS2 GOSR2 HSPG2 MCM3AP RUBCN NT5C2 B4GAT1 LDHA INPP5K MRE11 DYSF THG1L HACD1 HEXB SPG11 ALG14 GYS1 GNE ASCC1 BIN1 MYO9A LRP4 LIMS2 SGCD GJC2 RNF216 AP4S1 CTDP1 KIF1C ARL6IP1 PNPLA6 CHAT MUSK MTPAP CAPN3 PSAT1 CHP1 POMT1 ENO3 SLC25A20 SPART DOK7 VPS37A TRIM32 KLC2 KARS1 NEB SBF2 CNTNAP1 SYT14 SPTBN4 PYROXD1 PEX7 DDHD1 AMPD2 DAG1 SLC52A3 CYP7B1 KLHL40 PNPLA2 MEGF10 TOMM70 SLC22A5 CFL2 AGL POMT2 SMN1 SLC25A46 ADSS1 PRDM12 TNNT1 SCYL1 SGCG PIP5K1C TDP2 RAPSN POMK RETREG1 CWF19L1 DPAGT1 SGPL1 PRUNE1 DPM1 CRPPA NMNAT2 NGF LRIF1 PHYH FLAD1 MYO18B LARGE1 FLVCR1 TECPR2 MYMK RNF220 AGRN COQ5 GBA2 FKRP TSFM POMGNT2 FXR1 B3GALNT2 TRAPPC11 COX15 DDHD2 RBM7 ABHD5 MTRFR ENTPD1 COX6A1 SLC25A1 MYL1 MSTN SLC52A2 RYR3 CAVIN1 COQ8A CAPN1 ADCY6 SVIL SURF1 PGM1 TTPA ATP13A2 WDR73 FA2H GMPPB VPS41 POMGNT1 RXYLT1 SIGMAR1 TRIP4 TRIM63 SBF1 ETFB ADGRG6 SGCB ALDH3A2 NTRK1 B4GALNT1 TDP1 SPG21 NDUFAF1 MTO1 GGPS1 STAC3 MPDU1 SLC9A1 DPM3 DST POPDC3 ACAD9 DPM2 PCNA APTX ADPRS CHKB TK2 EXOSC8 AHNAK2 MAG LAMA2 ALPK3 VWA1 PNKP ZBTB42 PREPL XRCC1 SORD NKX6-2 GRID2 GLDN GAA MARS2 GFPT1 CNTN1 MRPL44 SNX14 DOLK

Column: 41598_2024_54413_MOESM1_ESM.xlsx-Table_S3-Supplementary_Table_3_A_list_of_all_10_887_pathogenic_or_likely_pathogenic_variants_in_autosomal_recessive_neuromuscular_disease_genes
Genes (264): IBA57 LAMA2 ACADVL NUP155 SMN1 DPM2 ALPK3 MPV17 MICU1 SORD CTDP1 COX20 POMK CFL2 MCOLN1 ATP13A2 MYO9A GFPT1 ANO5 HSPG2 MYMK UBA5 POMGNT2 CASQ2 CLN3 SURF1 PSAT1 NMNAT2 VPS13D CLTCL1 ERLIN2 MYL1 ATG7 KLHL41 PCNA GBE1 PRUNE1 PYGM NKX6-2 PEX7 ATP2A1 ENO3 ADPRS MRPL3 ZFYVE26 CHKB PREPL LMOD3 APTX SLC22A5 MSTN RYR3 ANO10 ATG5 SLC52A2 SPART MEGF10 FLAD1 CWF19L1 FXR1 SGPL1 ISCU SLC25A46 ZBTB42 PFKM POMT2 ACAD9 CRPPA B4GALNT1 SPG21 ETFA DPM3 TRIP4 MTPAP GOLGA2 HEXB MPDU1 CNTN1 MCM3AP MTO1 PNPLA2 POMGNT1 PHYH GBA2 MRPL44 TK2 KLC2 FKTN AP4M1 UNC13A TTPA EXOSC8 ALS2 GGPS1 INPP5K DDHD2 NEK9 GMPPB TOMM70 GDAP2 FARS2 GJC2 XRCC1 DYSF NTRK1 ASCC1 NDRG1 KY SACS LARGE1 GOSR2 CHRNG KIF1C SVIL TRAPPC11 DPAGT1 TRIM32 GRID2 ADSS1 VWA1 NT5C2 CHP1 MTRFR AP4S1 SGCA TECRL JAG2 MYO18B CNTNAP1 RNF216 CCT5 ITGA7 ALDH3A2 B3GALNT2 SIL1 COLQ HACD1 RXYLT1 GYG1 SGCG TRDN DOK7 SLC25A1 VWA3B ATM PGAM2 SPTBN4 TRIM63 DNAJB2 AP4B1 LDHA MUSK FGD4 CAVIN1 SLC18A3 ETFB AARS2 PGM1 PRDM12 RUBCN ARL6IP1 TNNT1 SLC9A1 POPDC3 AMPD2 LPIN1 RPH3A POPDC1 SBF1 PNKP KLHL40 WDR73 ADGRG6 MAP3K20 POMT1 CYP7B1 ASAH1 SBF2 ETFDH TSFM PNPLA8 EXOSC3 TDP1 GAN RBM7 FA2H NGF RETREG1 SNX14 VRK1 RFC1 HACE1 MTMR2 SPG11 SLC52A3 FKRP GNE KARS1 SGCB AP5Z1 RAPSN TRIM2 COL13A1 TOR1AIP1 DST ERLIN1 PNPLA6 MAG VPS41 DPM1 TDP2 AHNAK2 SCYL1 FLVCR1 WWOX RNF220 AGRN CYP2U1 CHAT GLDN ALG14 MARS2 GAA PAX7 COQ5 DDHD1 MRE11 COX15 COX6A1 PYROXD1 B4GAT1 VPS37A GYS1 THG1L PIP5K1C TPP1 SIGMAR1 BIN1 ALG2 RBCK1 HINT1 NDUFAF1 SYT14 DAG1 LRP4 SPEG TECPR2 CAPN1 STAC3 SLC25A20 COQ8A ADCY6 ABHD5 FXN CAPN3 ENTPD1 COA7 AGL NEB LIMS2 PIGK PLEKHG5 GLE1 SGCD

Column: 41598_2024_54413_MOESM1_ESM.xlsx-Table_S4-Supplementary_Table_4_Homozygous_pathogenic_or_likely_pathogenic_variants_of_autosomal_recessive_neuromuscular_disorder_genes_in_gnomAD_database
Genes (17): ADSS1 ANO5 PNPLA6 RNF216 SORD VWA3B GMPPB PGAM2 NEB DOK7 KLC2 GAA SPTBN4 GNE PNPLA2 MYO9A ACADVL
